Paper: PMC11165795
Source: Rummagene, which extracts columns of genes from supplementary tables. Genes are given as human symbols even where the study used another organism, and not in the table's order.

Column: 12935_2024_3395_MOESM1_ESM.docx-0-Protein
Genes (50): KRT2 U2AF1L4 ALYREF HNRNPA1 DDX39B NONO KRT10 RCN2 DDX5 RPL8 KRT14 GLDC VDAC1 TRAF6 PRSS3 CNBP DSC1 EWSR1 HNRNPA3 ATP5F1B DCD PIP PABPC1 RPL18 SLC25A6 SUCLG1 SLC25A5 DERL1 ALDOA ATP5F1A RPLP0 RPL29 HSPA1B NNT KRT16 RPS8 RPL4 H1-4 ETFA VIM KRT9 EIF2S1 KRT1 RPL3 YBX1 NPM1 CALU GAPDH HNRNPH1 UBA52
